Paper: PMC10828474
Source: Rummagene, which extracts columns of genes from supplementary tables. Genes are given as human symbols even where the study used another organism, and not in the table's order.

Column: mmc1.xlsx-Supp_Table_S3-Supplementary_Table_S3_KSEA_kinase_scores_in_HCC; mmc1.xlsx-Supp_Table_S4-Supplementary_Table_S4_Kinase-substrate_links_in_HCC
Genes (181): ABL1 AKT1 AKT2 AKT3 ALK ARAF ATM ATR AURKA AURKB BCKDK BRAF BRSK1 CAMK1 CAMK2A CAMK2B CAMK2D CAMK4 CDC7 CDK1 CDK14 CDK16 CDK2 CDK3 CDK4 CDK5 CDK6 CDK7 CDK9 CHEK1 CHEK2 CHUK CLK1 CLK2 CLK3 CLK4 CSNK1A1 CSNK1D CSNK1E CSNK2A1 CSNK2A2 DAPK1 DYRK1A DYRK2 EEF2K EGFR EPHA2 EPHB1 EPHB2 ERBB2 ERBB3 FER FES FGR FLT1 FRK FYN GRK2 GRK3 GRK5 GRK6 GSK3A GSK3B GTF2F1 HIPK1 HIPK2 IKBKB IKBKE INSR IRAK1 IRAK4 JAK2 KDR LATS1 LCK LMTK2 MAP2K1 MAP2K2 MAP2K3 MAP2K4 MAP2K5 MAP2K6 MAP3K2 MAP3K5 MAP3K6 MAP3K7 MAP3K8 MAPK1 MAPK10 MAPK11 MAPK12 MAPK13 MAPK14 MAPK15 MAPK3 MAPK6 MAPK7 MAPK8 MAPK9 MAPKAPK2 MAPKAPK3 MAPKAPK5 MARK2 MARK3 MTOR NEK1 NEK2 NEK6 NEK9 NLK NUAK1 NUAK2 PAK1 PAK2 PAK3 PAK4 PBK PDGFRB PDK1 PDK2 PDK3 PDK4 PDPK1 PIM1 PIM2 PIM3 PKD1 PKD2 PKM PKMYT1 PLK1 PLK2 PLK3 PRKAA1 PRKAA2 PRKACA PRKACB PRKACG PRKCA PRKCB PRKCD PRKCE PRKCG PRKCH PRKCI PRKCQ PRKCZ PRKD1 PRKD2 PRKD3 PRKDC PRKG1 PRKG2 RAF1 RET ROCK1 ROCK2 RPS6KA1 RPS6KA2 RPS6KA3 RPS6KA5 RPS6KB1 RPS6KB2 SGK1 SMG1 SRC SRPK1 STK3 STK38 STK39 TBK1 TGFBR2 TNIK TYK2 UHMK1 ULK1 VRK1 WEE1 WNK1 WNK2 YES1

Column: mmc1.xlsx-Supp_Table_S4-Unnamed_1
Genes (450): ABCB1 ABCF1 ABI1 ACACA ACACB ACLY ACO1 ADRA1B ADRB2 AHNAK AIMP1 AKAP11 AKAP12 AKAP13 AKT1S1 AKT2 AKT3 ALMS1 ANAPC2 ANKRD12 ANKRD17 AR ARAF ARFIP1 ARHGDIA ARHGEF2 ARHGEF6 ARID1A ASPM ATF2 ATM ATXN1 AXIN1 BABAM1 BAD BAIAP2 BCKDHA BCL2L11 BCL9L BLVRA BOD1L1 BRAF BRCA1 BUB3 CAAP1 CALD1 CALU CAMK2B CAMK2D CAMKK2 CANX CARHSP1 CAV1 CAV2 CBX3 CCDC6 CCDC82 CCNE1 CCNK CCNY CD44 CDC16 CDC25C CDC26 CDK1 CDK2 CDK9 CDKN1B CETN2 CHAF1A CLASP1 CLIP1 CLK3 CLK4 CLOCK CNOT12 CREBBP CRK CRTC2 CRYAB CSNK1D CTDP1 CTNNA1 CTNNB1 CTNND1 CTR9 CTTN CWC25 CYP3A4 DAB2 DCK DDX23 DDX24 DDX3X DMAP1 DNAJB1 DNM1 DNM1L DNMT1 DPYSL2 DSN1 ECT2 EDC3 EEF1B2 EEF1D EEF2K EFHD2 EGFR EIF2S2 EIF3C EIF3J EIF4B EIF4EBP1 EMD EPB41L3 EPRS1 EPS15 ERF ERRFI1 ETV6 EZH2 F11R FASN FBXO4 FCHSD2 FES FGA FLNA FOXO1 FOXO3 FRAT1 FRK FYN GATAD2A GATAD2B GJA1 GOLPH3 GORASP2 GTF2F1 GTSE1 H1-2 H1-4 HDAC1 HDAC2 HDAC4 HDAC5 HERC2 HMGN1 HMOX1 HNF4A HNRNPA0 HNRNPA1 HNRNPC HNRNPD HNRNPH1 HNRNPH2 HNRNPU HSF1 HSP90AA1 HSP90AB1 HSP90B1 HSPA8 HSPB1 HSPB6 HUWE1 IGF2R IKBKG IL16 ILF3 INCENP INSR IQGAP1 IQGAP2 IRS1 IRS2 ITGA4 IVNS1ABP IWS1 JUN JUNB KAT7 KATNA1 KCNQ1 KDM1A KIF13B KIF1C KIF20A KIF23 KLC1 KLF3 KPNA2 LASP1 LATS1 LCP1 LIG1 LLGL2 LMNA LMNB1 LNPEP LRP1 LSP1 LYN M6PR MAD2L1 MAF1 MAP1B MAP2 MAP2K1 MAP2K2 MAP2K6 MAP3K1 MAP3K2 MAP3K7 MAP4 MAPK1 MAPK14 MAPK3 MAPK6 MAPRE3 MAPT MARCKS MATR3 MCM2 MCM4 MCM7 MCRIP1 MDC1 MEF2A METTL1 MGMT MKI67 MLXIPL MORC2 MPLKIP MTOR MYH10 MYH9 MYLK NAP1L4 NBN NCBP1 NCF1 NCK1 NCOA2 NCOA3 NCOR1 NDRG1 NDRG2 NEK1 NEK7 NELFE NES NF1 NF2 NFKB1 NFKB2 NHERF1 NME2 NOS3 NPM1 NRIP1 NUCKS1 NUCLEOLIN NUDC NUMB NUP107 NUP153 NUP98 OCLN OGFR OGT OPTN OSBP OXSR1 PAG1 PAGE4 PAK1 PAK2 PAK4 PALLD PARD3 PARP1 PDAP1 PDCL PDE3A PDE3B PDHA1 PER2 PFKFB2 PFN1 PGK1 PHGDH PI4KB PIK3CB PIK3R1 PITPNM1 PKD2 PKM PLCB3 PLIN1 PML POLDIP3 PPIG PPP1CA PPP1R12A PPP1R2 PPP1R35 PPP2R5D PRDX6 PRKAA1 PRKAB1 PRKAB2 PRKAR1A PRKAR2A PRKCA PRKCD PRKCE PRKD1 PRKD2 PRKD3 PRKDC PROSER2 PRPF3 PSMD1 PSMD11 PTEN PTGES3 PTPN1 PTPN12 PTS PXN RAD50 RAF1 RALY RANBP3 RASGRP2 RBL2 RBM14 RBM17 RBMX RCC1 RCSD1 RICTOR RIF1 RIGI RPA1 RPS27 RPS3 RPS6 RPS6KA3 RPS6KA4 RPTOR RRAS2 RSRC2 SCML2 SCRIB SET SF1 SF3B1 SH2D4A SH3RF3 SHC1 SIK2 SIN3A SIRT1 SKA3 SLAIN2 SLC12A7 SLC9A1 SLK SMARCA2 SMC1A SMC3 SNRNP70 SNTA1 SNW1 SORBS1 SOS1 SPN SPP1 SPTBN1 SQSTM1 SRC SRF SRPK1 SRRM2 SRSF11 SSB SSH3 SSRP1 SSTR2 STAT1 STAT3 STAT5A STK39 STMN1 STX4 SUB1 SUPT16H SUPT5H SUPT6H SVIL TACC3 TAGLN TAGLN2 TAOK3 TARDBP TAX1BP1 TBC1D4 TCF7L2 TERF2 TERF2IP TGS1 TH TIAM1 TLN2 TNS1 TOP2A TOR1AIP1 TP53BP1 TPD52 TPR TRA2B TRAF4 TRIM28 TRIP12 TSC1 TSC2 U2AF2 UBTF UIMC1 UPF1 USP20 USP7 VAMP4 VCP VIM VTN WASL WDR77 WEE1 WNK4 XPO1 XRCC6 YAP1 YES1 YWHAE YY1 ZFP36L1 ZNF768
